Paper: PMC9708595 (part 17 of 25)
Source: Rummagene, which extracts columns of genes from supplementary tables. Genes are given as human symbols even where the study used another organism, and not in the table's order.

Column: 41380_2022_1621_MOESM2_ESM.xlsx-S1-gene_sets-pyramidal_CA1
Caption: All **1**  Supplementary tables
Genes (1597): FNIP1, SNTB2, KCNA4, PRKCG, TP73, ST3GAL5, RAG1, BTBD16, CCNY, ZFPM1, OVCA2, TRPC5, PRKAG2, ASPRV1, PACSIN1, UBOX5, GPD1L, SYT1, ACTR3, GPC4, SLC7A8, ATF6, DUSP7, TTC14, FGFR1OP2, CCNG1, MYO16, PLXNA2, CNTN3, ACTR2, C2orf69, CES5A, ADAMTS13, CFAP100, JPH3, PRR7, PLVAP, PTK2, HTR5A, CADPS2, CCDC148, PCDHGA9, TCEAL5, ZNHIT2, PCDHGA11, ITM2C, NRCAM, TAMALIN, SLC24A2, SLC4A10, USP1, NALF1, RGS14, GLIPR1, MAP4, KLHL34, PRKCE, AREL1, MMP17, SYNJ2, MRFAP1, BAG4, HPDL, CLEC2L, KLF13, ABCC8, ZAP70, PPP1R37, NPTX2, DAPK1, SLC38A4, TGFB2, ZC3H12B, ALAS1, SH2D5, PPFIA2, TRMT61A, R3HDM1, CCDC110, GLS, DMTN, PLXNA1, ETV2, SYP, LRFN1, HIVEP3, LCT, NSUN7, SLC2A9, TGFB1I1, ACOT4, TYMP, APP, CDKL4, ZNF804A, RPS6KL1, PHF20, B4GALNT1, STRC, PCDHGB1, KCNK4, KCNJ9, KCNK12, SIPA1L1, FOSL2, AGFG2, DIO3, RBBP7, SORT1, TNFRSF25, CCDC93, ADGRB2, CHRD, C5orf47, SLC16A7, SHISA7, SLITRK1, DNAJC13, SLC4A8, MARCHF3, CYFIP2, ARL14, PSD3, CDH10, ROCK2, PRRT3, NTRK3, FIBCD1, TECPR2, MINK1, SEPTIN6, MROH8, CCNA1, BRK1, ZFR, ARHGEF2, ATP6V1G2, POP1, VPS13A, EFR3A, SPACA4, WDR24, PRKDC, PHAF1, ARHGAP12, ANKRD63, DAGLA, TOR1B, STPG1, CCL28, SORCS3, ABHD17C, EPHB3, KCNQ3, ZFAT, TUBD1, GARIN1A, ALDOA, CACNA2D1, SNCA, TTC19, EMX1, FBN2, EGR3, TMEM158, KIT, HS6ST3, HLA-DMA, GCM1, SDCBP2, C1orf216, FRMD7, R3HDM4, DDHD2, TIPE3, DAZ2, AK5, EPHX4, KCNG1, PLS3, ADGRB3, UST, IL27, ABRACL, RHOT1, UBALD1, FAM171B, PPP1R9A, DLG3, PCNX4, KCTD16, LARP6, FAAH, MAN1A1, ZNF526, UNC79, GRIA1, SLC12A5, ATP1A3, PDE4A, TWIST2, APBA2, SLC8A2, CYP19A1, SMOC2, NSMF, KL, BDNF, OR5K3, FAM81A, TIPE1, GLT8D2, FBXL15, GPRIN1, COL20A1, TYRO3, LMTK2, CRLS1, PDCD4, KLHDC3, JSRP1, BAIAP2, MPP4, TMEM151A, PGM2L1, CLCA1, NTN5, VPS52, PRKCB, TERB1, SND1, NLGN3, SPR, CORO1A, PCDHB2, ARC, SPEG, CIMAP2, FGF11, DKK3, LDHA, SYT17, ELK1, ZBTB38, CHIA, CCDC32, DDN, FOCAD, SLC7A14, SLC36A1, SIDT1, CEBPD, SMIM13, KBTBD11, NEUROD1, GPD1, MSRB2, OCEL1, SLITRK2, GREM1, MEGF9, FBXO34, PCMTD1, TTC7B, NBEA, KIFC2, ADCY3, AKAP11, KCNC3, FOXG1, CRYL1, KCNB2, H2AJ, RB1CC1, SLC16A2, UTP4, ZNF382, RUNX2, IDO2, ECHDC2, NPY1R, TPRG1, BRI3BP, TPPP, HTATIP2, SRR, C3orf80, MMD2, SHANK1, ABHD12, CHPF2, ATP2A2, AP5B1, ARHGEF26, PRKAB2, EPHB6, OSBPL6, PTPRJ, PDE11A, GRIN2A, TMEM203, SPON1, FNDC4, SH3BP4, ULK4, NR4A1, CRACDL, USP2, TBC1D1, MARCHF1, PDK3, PIK3CB, CRTAC1, NCOA1, DOC2B, MANSC1, RABGAP1L, SOWAHA, ZNF281, CPLX2, ACOT2, OLFML2B, FHL2, LRATD1, C2orf81, TGM3, RHOF, PI4KA, TRPC1, DALRD3, FLRT2, CCDC149, TEF, KCTD1, MBD5, ITGA4, HSPH1, TPST2, FAM8A1, SLC35F5, LINGO1, RPUSD2, PLG, HPCA, ZDHHC13, ABR, EXOC6, FOXO6, GPR25, MC4R, DNAL1, RIC1, ZNF251, MAT2B, ST8SIA5, TMOD3, STK25, GASK1B, DTNB, SLC6A17, HACD2, FKBP1B, FRY, CREB3L3, OVOL2, SHPK, PIP5K1B, PLCB1, STIM2, SYNGAP1, DMXL2, MTCL3, ERICH6, ABI1, GRHL1, MAS1, PLCL2, TMCO6, DCN, PLPPR5, PGAP3, EXD2, RASL11B, KBTBD7, CHD3, NPTXR, OTUD7A, OR10J1, USF3, CNKSR2, RASA1, GRINA, TMEM200A, GNB5, ARF5, SUPT6H, COQ8A, DCAF6, ARL8B, MET, ADAM11, ALDH1B1, THRA, SYNDIG1, PRSS57, KCTD6, TMEM120B, PPP1R7, ZBTB18, CRHR2, TMEM68, NRL, ANKS1B, PANK2, FEZF2, DGKZ, CNIH3, USP45, KCNAB1, KCNB1, GALNT16, ZNF112, LRRC73, MTMR12, ARPC4, DSCAML1, PHYHIP, ITPR1, ACTL9, DNAAF19, FAM217B, CSNK1A1, AKAP13, SLC44A5, GABRB3, H1-8, ITGBL1, SPATA2, MAPK14, STXBP5, ZSWIM1, CPEB4, DMD, ANKRD7, CA11, CCDC92B, OR8K3, ZNF365, CCK, B3GNT8, PRMT8, HAPLN4, USP25, LRRIQ1, BMAL2, TRPC4, PCDHGB4, SLC24A4, PCDHGA10, NPY5R, PARS2, CSMD1, PCNX1, CCDC43, GABRA5, ZNF239, PRELID3A, MB, SLAMF9, ORAI2, IP6K2, GPD2, XRRA1, AGAP2, SYT5, MRAS, BRAF, AP1G2, CATSPER4, SATB2, CRLF1, BRF2, FBXL16, EFCAB6, GAS7, NOXRED1, DHX33, SLITRK5, HENMT1, NUAK1, BTBD10, CHST1, CADM2, MTMR1, RSPO2, GLRX2, PPP1R9B, SPO11, GREB1L, SLC38A7, KLF9, NDST3, POPDC1, CDK17, SAG, PIP5K1A, TMEM70, NCDN, CAMK2B, COX18, SLC16A14, DAB1, CHST15, ZNF18, MCUB, LUZP1, SULT2B1, SULT1E1, CFAP54, FRRS1L, EPHA5, NAPG, THOP1, TNXB, CACNG8, ENTREP3, HK1, ZNF189, FAM135B, RPRML, CDC25B, SLC16A8, KCNH7, PALMD, ADORA1, CPNE7, EPHA6, CHN1, BCR, BSN, DIAPH3, DPY19L3, PER2, MATN2, CDK5R1, AMZ1, ZBBX, IQSEC2, DOK3, PDE2A, MAP4K5, NSF, FNDC5, CSTF2T, CELF2, REPS2, SLA, LIFR, CYRIA, GRK4, STAC, KCTD13, ACVR1C, ENOX1, DORIP1, UTP20, NOS1, LRRN2, DUSP5, C16orf86, IPO11, KALRN, FER, CNGA4, HSPA12A, CWH43, INSL5, BRDT, WDR47, DGKG, RAPGEF2, SHANK2, PPM1K, CFAP45, SSTR4, CACNA1E, CD46, POPDC3, THSD7B, LYSMD2, GABRB2, KICS2, TMEM267, STK4, SH3GL2, GMPR, LYZL4, BTBD8, ICAM5, PTPRA, WIPF3, SLC25A22, NPBWR1, ZRANB3, PPP3CA, PRSS12, PLCH2, TBATA, SPTBN2, CLEC11A, COQ8B, CPNE6, SLC6A7, ZFP91, GRAMD1B, THRB, KCNJ3, ALOXE3, KLF3, DLGAP2, RDH12, CHRM1, PARP1, THSD4, DCAKD, ASB18, FKBP1A, CFAP90, MCIDAS, CX3CL1, PTPRN2, IP6K3, SH3BGRL3, YWHAZ, NCKIPSD, JAKMIP3, ARHGEF28, INCA1, XK, CACNG3, LZTS1, ACVR1, TNR, ERICH5, POLE4, DOCK9, GRID1, NAA38, ELFN2, PANX2, NHSL1, HAS3, LEMD3, NBN, P4HTM, DUSP23, PROKR2, SH3BP5, NPTX1, TRIM37, TSKS, VEGFD, OTUD1, ADD3, PWWP2B, P4HA1, STX6, GATAD2B, NT5DC3, ZMAT2, GTPBP2, EXT1, ACP7, GPR151, TMEM42, C1QTNF12, RAMP1, PTGS2, NLRP6, SLC3A1, SYT12, SEH1L, TSPAN5, NR3C2, UNC13A, PKP4, VKORC1L1, KRT79, ZEB2, XKR4, CCNO, B4GALT6, MTPN, RASGRF1, SYNM, TAOK1, BRINP1, ANXA11, PAH, GALM, PCDHGA3, NRXN1, NCK2, HSPA2, NFYB, MAP1A, LZTR1, TOR2A, TMEM184A, CYS1, PSD, C1orf94, APLP1, FBXL6, YWHAH, CLCNKB, PCDHGA6, RNF182, C2CD4B, ACAP2, SLITRK3, ATG101, AKAP5, DUSP18, COG8, KSR1, NAV3, VSTM2B, ZFAND5, PDK1, TRIM9, LRRN4, BCL11B, KCNS1, MLIP, SLC60A1, CBFA2T3, BAIAP2L1, CHST12, MAPK8IP3, HNMT, GSE1, SPINK8, MAP2K1, ANO5, HTR4, RAB11FIP3, LHX2, PDLIM7, SNN, NRN1, ARHGAP21, NPHP4, GPR162, DSG3, NEURL1, FMN1, PEX5L, CTRB2, WNT4, PIP4K2C, SYT3, GRIA2, VRK2, MIPEP, GPM6B, MED24, MSC, DNAH6, CDC42SE1, ETV1, AMPH, NCOA7, TRIM42, OXTR, PIGB, KCNQ2, CA7, PLK2, RGS11, MELTF, SEZ6, HCN1, ZNF385B, CHRM4, FGF16, ME3, VPS13C, MPV17L, LEFTY2, FANCD2OS, TMEM198, INHBB, PEAK1, ST6GALNAC5, ACTL6B, ACSL5, NAPB, MBNL2, DUSP6, FAM78A, KCNIP2, ACOT1, KLHDC1, HES7, RAI1, ROR1, MOCS3, SLC9A1, TMEM38A, NTN3, CAMTA2, JPH1, PLEKHG5, TMCO5A, SCN8A, SLC9A2, TMT1A, IQCC, FDX2, PRRT2, SEL1L3, PLCZ1, LRFN2, NUDT9, RNF32, HOMER2, NCEH1, PPP4R4, HYCC2, CNOT12, CLCN2, PIGW, CHST11, SEMA6B, MICAL2, R3HDM2, CCBE1, PRICKLE2, PTK2B, CFD, SVOP, SUSD6, PRNP, CBX6, NELL1, LMO1, SV2B, DGKB, SLC30A3, DRD5, ZMYND10, TUB, NEUROD2, DLG2, RAB11FIP2, GXYLT2, KCNT2, ABL2, AKNAD1, PPP1R12A, FANCD2, CHD1L, RBM24, SLC26A4, SLC9A4, TTLL3, GSTA3, DIRAS2, SNX13, NPDC1, SHISA6, ZNF341, DCPH1, SEPTIN9, LURAP1L, MAPK8IP2, MLF2, WFS1, PAQR9, OGFOD1, DIP2C, CEP83, CYP11A1, MAMSTR, G6PC1, ANKRD33B, USF1, CDS1, CAP1, HTR1A, CCDC158, ATP2B3, ARID1B, KHDRBS3, CACNB2, CYFIP1, CAP2, PRDM8, IL17RE, CDH12, PTPRCAP, USP46, SSX2IP, LMBRD2, WASF1, ENTPD6, SYN1, ASCL4, AP3B2, DGAT2, CTNND2, HS3ST4, IFT172, GFRA4, RIOX1, PHACTR1, BRINP2, ADGRB1, CRIM1, PGAM2, NABP1, SLC25A16, RFX1, RIN1, RAPGEF5, STPG2, CRYM, C2orf80, SLC25A35, MPPED1, ARHGEF25, KCNG2, FLACC1, SLC17A7, TMEM14A, LIMD2, CYP4B1, PLPPR4, FGF5, ITPKA, RASGEF1A, DNAJC1, TRAK2, CA12, BCL11A, SLC24A3, TLCD5, PDGFB, CYB561D1, OGDHL, NPAS2, LMTK3, CPD, SYT16, PPP3CC, KLHL40, ATP2C2, CPT1C, PKP2, PLSCR4, CAMKK1, SYNJ1, FBXO41, GPR171, FAM13C, SLC17A5, ATP2C1, LRRC4C, GABBR2, LRP11, SLC25A26, EPHA7, RAE1, SNPH, SCN3B, ARL15, SYT8, GNAQ, NUMBL, RYR2, GPR63, CAPZA2, CCDC142, TMEM116, NRP1, MAP4K3, C8orf34, PCK2, TM6SF2, SEZ6L, CCDC71L, ENC1, CHL1, NR3C1, OR8K5, TP63, FBN1, HTR1F, ILDR2, NOL6, NCKAP1, B4GALT4, SLC7A4, ARHGEF3, MAPK1, VCL, ACTN1, XYLT1, OLA1, SLC28A3, CD34, GALNT18, GNAI1, ELK4, CLVS2, SLK, ZNF580, KCNJ4, WBP11, SLC25A42, EGR2, MMD, NR4A3, EQTN, HOMER1, GRP, RHOU, PCDHGC5, CNNM1, SLC1A1, EVC2, ARSJ, ATP6V0C, GRIA3, OR7A5, DHRS9, SPNS2, ACKR2, TMEM150C, STRN4, RAPGEFL1, CAPZB, ARHGAP39, SLC15A5, RASD1, GABRA1, ATRN, GJD3, CCDC63, GPR161, LYNX1, LTK, SAMD5, RXFP1, REEP6, OCA2, ADRA2C, ADRB1, OCIAD2, SYN2, TRANK1, NFIX, PCDH19, KCNS2, BTBD6, JCHAIN, PGBD5, MCHR1, SLIT1, LRRC10B, AK4, RAP2B, KIF27, NAT14, FRAT1, WT1, LONRF1, BRPF1, ZFP3, GPR135, MAEL, MYBPH, PPP6R2, ST8SIA3, DNMT3L, BOP1, SMIM15, TTLL11, HYLS1, GALNTL6, BBOF1, DMRT3, BHLHE40, LEFTY1, DLGAP4, COG5, FAM171A1, HERC3, RASAL1, ENTREP2, YPEL1, ADGRL3, WNT9A, CTXN1, RARA, MRTFB, ANKRD34A, WSCD2, PRLH, CELSR2, SSTR3, BAHD1, GPM6A, RBFOX1, RIMS4, HNRNPLL, AQP11, NOC4L, BHLHE22, NFIB, SPTB, LRRC4, GRIN3A, ASPHD2, MPP2, GPR27, KCNV1, MAGI2, CHST8, GALNT9, EXTL1, ELMO2, TENM4, C5orf22, PCDH1, MYO5B, DNAJB14, EGFL6, NLGN1, PALM3, CAMK1D, ITM2B, PHF24, UBASH3A, ICAM4, CTTNBP2, TWF2, KCNH3, KDM7A, RAP2A, DOCK4, C2CD2L, CHRNA7, EPN1, PDZD9, TTC34, KDM4B, RTN4RL2, SEC14L2, SIRPA, KLK8, FGF10, MAST3, SPRED2, LRRTM1, SCN2A, ACBD4, PPEF1, PODN, SLIT3, DYRK2, GPR22, KIFBP, ARHGAP15, ZNF831, TBX19, ITSN2, RTN4R, GABRA4, KCNJ6, HEBP1, MRTFA, FAM43B, RDH14, DGKI, SHCBP1L, RAD51AP2, ENSA, PCDHB7, CERS1, DGKH, CPE, DEPDC7, CDC40, GLB1L3, IL40, PLEKHA3, IFNGR2, AANAT, PJA2, CCDC106, SNX25, CLSTN1, SYNPO, UCMA, ASAP2, DGKD, DCBLD1, RASGRP1, AR, PTPRU, PTPRG, LINGO3, PRKCA, TAFA1, MISO1, HCFC2, KASH5, RIMBP2, GRM5, RAB3D, KCNMA1, ARPC2, OXLD1, RTN4RL1, HVCN1, BHLHA9, GPR39, TRAIP, RASL10A, CAMKV, EHD3, STUM, HDAC9, ATP2B1, UBQLN2, B3GALT2, KLHL26, NEDD4L, TACR2, MYLIP, CCDC85B, PTCH2, ZBTB16, EGR4, WNT11, CALHM2, THY1, SCAMP5, MAP1S, MSRA, SLC4A7, KLHL21, GRIN1, PFKL, EPS15, TMEM9B, ANKRD1, HPF1, ASH1L, SKIL, GRIN2B, FAM131A, CHRM3, MBD3L1, RPS6KA4, HIVEP2, ALDOB, RGS7, MAPK10, CDH11, DYNC1I1, PTPRE, IGFBP4, RIPPLY2, ADCY1, GDA, ORAI3, HPCAL4, HUNK, ZDHHC23, ARHGEF9, GNG13, AMACR, CHRNA5, ZBTB20, CCSAP, KLHL3, NPR3, SPATA2L, UNC13B, DNM1, ATP6V1A, RMND5B, PPP3R1, BTBD9, IRAK1BP1, PRADC1, SCN1B, KLHL12, PLXNA4, IQGAP2, KHDC3L, DYNLL1, ADRA1D, LIX1, ZNF697, NIN, ABCB4, FKBP8, CPNE2, CYP27B1, TENM3, GABRA2, TSPAN13, MAPK4, MAGEB16, IL34, PRR14L, ITGA8, SLC41A1, DCAF12L2, PCDHGA12, UNC80, NRG3, MPC2, PRDM10, NEUROD6, NECTIN4, KCNAB2, WDR45, TRIM2, VIPR1, FBXW7, UNC5A, LPL, AIRE, VPS50, PTPN3, KCND2, GFOD1, LMO7, LIN7B, SERINC2, JAK1, OLFM1, TBCK, CHM, KIF1C, GABRB1, ROGDI, AHRR, SAP25, SPTAN1, TAF4B, SCYL3, SMAD3, RNF112, RAB26, SERTM1, ZDHHC14, FRMPD4, NDST4, RBM43, LZTS3, PPFIA3, CELF5, NUDT17, MYADM, RNF150, SORL1, PPM1E, OTUB2, UBE2E2, RAB38, C1QL3, DTNBP1, TUBA4A, GK, CETN1, WWC2, CPEB1, KLK7, RPUSD3, ARPC5, SLC2A6, IGFBP6, PIK3R2, C20orf96, ADCY2, RGS19, PRG4, CHRNA1, NKX3-1, LHFPL1, UPF3A, RYR3, SPMAP2L, DOK6, ADD2, ARF3, NPB, PPP1R1A, KCTD4, RETNLB, DLGAP1, TCF4, ZSCAN25, CDC42SE2, PSRC1, CCNG2, NAB2, MATK, ACTR3B, SENP2, GPR26, EEF1A2, CAMK2A, CHST9, HACE1, DNAH9, C1QTNF4, ESYT2, TRIM71, TESC, ACTA1, SLITRK4, SPRN, SCHIP1, CLEC16A, SLC35F3, LRRFIP1, BCL6, NOCT, THPO, ANXA7, PEX10, GPATCH3, NLRX1, ARAP2, GALNT3, GAL3ST3, MPZL3, KCNE3, PACRGL, TBL1XR1, LYPD1, PORCN, ATL1, FBXO27, MYT1L, DNAJB5, CDKL5, EPHA4, STXBP5L, S100PBP, NDRG3, MTFP1, SYCP3, PPP2R5A, EFCAB5, TANC1, BLTP3B, VAX2, DPYD, LRG1, CCDC112, MOV10, OTOGL, C16orf46, DYRK3, BCL7A, ADAM23, RETN, PDE1A, SH3RF1, MYH6, ALOX12B, RTF1, LIPC, OSBP2, NSG2, SNX7, IPPK, GRM7, MDGA1, GCC2, FBXO31, PPP3CB, CYP46A1, NSMCE3, ENO2, RGL1, RNF157, AAK1, CNIH2, TTC9, ING2, RGS7BP, GUCY1A2, PLPP6, CYB5R1, CPNE8, DRP2, KRT13, CNRIP1, B3GAT1, UBAC2, SCARB1, ARPC1A, DDIT4L, INHBA, PCDH20, MEF2D, CAMKK2, PTPRN, ABI2, ZBTB3, BMAL1, AP1S1, RAB8B, NRIP1, CCDC88C, MBD4, TMEM132B, MFSD8, MAL2, SEMA3E, WDR7, SLC8A1, IFT57, ADCY9, LENEP, UBR3, CHRM5, SIPA1L3, MST1R, NMT1, ATP1B1, RAB3IP, HGSNAT, SEC14L1, PHLPP1, PTER, SEBOX, TMEM8B, LHPP, FCSK, KPTN, PCNX2, RELB, RAVER2, DNAJA4, LMO4, OPCML, RSPO3, TRPC5OS, TUSC1, DTWD1, PTGDR2, NELL2, LRRC7, HTATSF1, AGTPBP1, YOD1, GCNT2, ARF1, ELMOD1, METTL15, ABHD6, CALN1, LDB2, SGTB, CLIP4, CACNB1, GIT1, RAB40B, HECTD2, JPH4, LMLN, WNT2, RPUSD1, SPHKAP, ACAP3, NPHS1, SCUBE1, UPK1B, CCL17, TMEM74, CREG2, JADE2, NEURL1B, PYGO1, BRD9, ZFYVE28, TENM2

Column: 41380_2022_1621_MOESM2_ESM.xlsx-S1-gene_sets-pyramidal_SS
Caption: All **1**  Supplementary tables
Genes (1594): CSMD1, TMEM132D, SYNGR1, APBA2, ARHGEF2, NRIP1, ATP2B2, GPD1, ACAP3, KCNC4, TEX264, CADPS2, CRACDL, CXCL6, CLEC16A, ARHGAP44, BARX2, EAF2, PIK3R2, RNF126, ANKH, TMEM240, TNFRSF11B, CD46, SLMAP, FBXL8, HELT, GLS, DENND11, SCAMP5, CAPN12, MAS1, RASL10A, SLC25A42, DAPL1, GABRA4, CNTNAP1, MTPN, CD34, SEMA7A, KCNS2, PPP1R1A, SPATS2, CACNA1I, IPCEF1, PLPPR4, KITLG, MTCL1, DPYS, ADAD2, CDS1, LRRC8B, HPCAL4, TTC7B, AP1M2, FLRT1, CRY2, SPRED2, CTRB2, STX1A, SLC60A1, NEU3, GPM6A, ARHGAP32, RTN4R, LYRM7, FHOD3, PLG, DPP10, CAPN1, ELK1, IGFBP6, PTN, KCNG4, ZDHHC8, BCL7A, AHRR, LRRC4C, TMEM114, DYM, DCPH1, PPFIA3, GRIN2B, AIFM3, CADM2, CUZD1, GOLGA7B, ARHGAP22, ABHD17A, TMEM196, LRFN1, ETV2, PCDHA5, CLCN6, FAAH, DUSP3, ZNF239, STAT4, HIVEP2, STX6, CAPN3, CPLX2, FSTL3, TMOD1, PTGER3, FAP, DGAT2, EGR4, CHSY3, CHLSN, RAB26, JPH1, TGM3, PRMT8, ATP6V0D1, TMEM42, HAGH, KCNK4, DNAAF11, MYOD1, RGS7, PTRH1, NEUROD2, TMTC1, EFNA5, FUT9, RASGRP1, SULT2B1, ABHD12, TMEM203, ATRNL1, MPPED1, BRINP1, ME3, SYP, MLF2, ADCY1, EEPD1, FAM81A, NRG3, HERC6, CPNE9, JAML, ESPNL, IMPDH1, RGS20, LRG1, GPR26, ANGEL1, ADGRB2, THAP11, HAPLN4, KASH5, NLRX1, SH3RF3, MRAS, IFT57, SLC24A4, MANSC1, TRABD2B, FGG, LRRC7, SLC66A3, ANKRD9, TCEAL7, GDE1, NPAS4, CDK5R1, KCNN1, NEU2, CNNM1, PTPN3, SPSB1, HS3ST1, RAB6A, PPP3CA, DYNLL1, CADM3, MTMR12, IGFN1, APBB1, NMRK2, PAFAH2, PRRT2, FRMD6, IMPA2, KLHL33, SORL1, MYH2, KALRN, HGF, ITGAV, ATOH7, IHH, NAPB, PTPMT1, CDK5R2, LAMP3, THY1, SLC34A1, KCNQ5, TBX22, MEF2D, SCN10A, ADGRB1, SHF, MAP1A, NEUROD6, GRIA3, CLEC11A, CCKBR, AFP, RTN4, LMO4, ATP6V1E1, CAMK2A, PRKCA, TMEM132A, ERLIN1, NFIC, DLK2, MYRIP, NPTX1, TIAM2, CFAP263, NSF, GFRA4, INHBA, NEGR1, RORA, LHX2, LDHA, NLK, SIGMAR1, GAL3ST3, MYH7B, UNC13A, TAFA2, NXPH3, GCNT4, RXFP2, RPH3A, EPOR, MTFP1, SLC12A5, SLC12A8, LENEP, GARIN3, RIN1, TMEM215, TMEM62, HSPA12A, MYH6, TSNAX, DRC1, GPD1L, TACC1, TSPAN11, ST6GAL2, HBQ1, ZNF831, TAFA1, CDH10, KCNH7, EPHB6, PDZRN3, CHN1, NOBOX, SORT1, GPR150, DLGAP3, DGKH, GTPBP3, SSTR3, ASB13, PTPRN, LRRC75A, C3orf52, UBR3, LSP1, PGP, RAB3A, CREG2, ANKRD45, ACBD4, GPR162, ATXN1, ZNF385B, ATP6V1E2, HGSNAT, DND1, MELTF, TTLL7, NEUROD1, DLG3, C14orf93, NEURL1B, MACC1, MAP3K10, CALML3, LTK, CHRM1, ASPRV1, OGFRL1, AGTPBP1, CA7, TMEM14A, SCN1A, MADD, EGR3, ARHGEF25, VASN, GTF2A1L, PIK3R5, SLC2A3, SPTSSB, SGTB, ELMO2, PHOSPHO1, VEGFD, WNT6, SCN1B, CYB561D1, TMEM25, DKK3, NPTX2, FAM221B, RAD51AP2, QRFPR, KCNA2, PLXNA2, CUX2, DAGLB, SPINK13, LRP11, KLHL40, ZNF2, VPS13A, RASAL1, RGS7BP, SLC13A5, CALN1, LINGO1, GPR62, LRRC57, RAMP3, BTBD10, STK32C, TSPAN7, TLCD4, ATP6V1G2, PCDH20, C1orf115, LRRK2, SGSM3, RNF39, PPM1H, DPY19L1, CAMKK2, LIN7A, SAC3D1, SLC6A7, GALT, YWHAH, NUGGC, C1orf216, HTR1F, CRLF2, H2AJ, OTUD3, BOC, UBE2QL1, C1orf94, QTMAN, PIP4K2C, B4GALNT1, PIP5K1C, RNF6, METTL24, TESC, TMT1A, MYBPHL, FERMT1, WWC1, SCN2A, PLBD2, SNPH, VSIG2, TMEM38A, PTK2, MRTFB, KCNH5, SCN8A, CFD, RAP2B, PLXND1, ERICH6, KIAA0319, VAMP2, RASGEF1C, TIPE1, COQ8A, RYR2, FDX2, MAPK14, SPEG, SPTBN2, FGF12, MAPK4, MGST3, KCNJ9, SLITRK1, ARC, STAT6, HACE1, MATK, NGEF, HPCA, PSMB10, RXFP1, LINGO2, AADACL2, DUSP14, SLC4A10, KHDRBS3, PTP4A3, PCDHGB1, ASPNAT, CCDC57, HIVEP3, NR1D1, TTLL8, XIRP2, ARTN, HNMT, ABR, DAZ2, PPM1K, LYNX1, SCNN1A, KCNH3, TRIM37, COX18, EFCAB5, KLF13, EVA1C, CSGALNACT1, FHIP1A, HTR2B, GLT1D1, TADA2A, NECTIN3, KLF9, NEUROD4, WNT2, FST, ILDR2, CCR5, SLC16A7, REEP6, CLIC5, BLTP3B, CMPK2, MDH1, BMP3, ARHGAP10, CYB5R4, KCNMA1, ANKRD33B, SEPTIN5, CCER2, MAPK8, CNGA4, PHACTR1, KCNJ4, C16orf86, ENC1, HKDC1, ID2, CINP, PLPP7, ABI2, KCNB1, STAC2, KIAA1217, NOL9, TAMALIN, TANC2, GDPD5, MCEMP1, HS3ST4, EPN1, IL34, PIH1D2, TMEM198, APLP1, GPD2, SPHKAP, PRICKLE2, EXD2, SCUBE1, PLB1, ARMC2, DENND4A, REPS2, TMEM202, SYN1, SNAP25, KCTD16, FBXO45, TEF, SOX5, TMEM40, UNC5D, C2CD2L, LMTK2, TCEAL5, CHRM4, PLEKHG5, FRRS1L, RHOF, PITPNM2, KCNIP2, CABLES1, CHRM3, FAM131A, PRKG2, COL24A1, OCIAD2, BDNF, CLCA2, CTXN1, RSAD1, NALF1, PTK2B, OLA1, SYT1, CACNB3, DOK6, CD7, SKAP1, PDE8B, GRM7, NT5C1A, GPR52, POC1A, NET1, SYPL2, RPS6KA4, IL17RA, SEMA3A, ASPH, MKX, RGS4, SATB2, RAB11FIP4, FCHO1, OLFM1, SMC1B, GAK, DPP4, CPA6, PTH2, KCNK6, SLC44A4, CACNB4, TSPAN9, TPH1, PITPNM3, FRZB, HERC4, BRSK2, PCDHA11, KLF14, PCDHAC1, ZFPM2, FCSK, GP1BB, VSNL1, NPTXR, LYZL4, DDIT4L, CFAP54, MYLK, TBC1D30, BLNK, CDH6, RIMBP2, VIPR1, GABRA3, KCNJ6, OMG, CCDC85C, KCNH1, NCKAP1, GPR21, EVI5, CRYAB, ARF3, SIRPA, DUSP18, ADGRD1, FMN1, AGMAT, IL1RAPL1, EXT1, GABBR2, SYT12, SMAP1, ING2, BDKRB2, ARL4D, GABRD, CCNE1, MMP17, ADAM33, NR2F1, SLC30A4, C11orf52, AK5, SMOC2, MPPE1, PDZD9, TMEM63C, FANCG, SPMAP2, SHISA4, TBC1D10C, MPP2, ZNHIT2, BACE2, ACTA1, CHCHD10, SLC35F4, SLC37A4, WSB2, ZNF341, PPP1R42, ABCC8, PPP1R9A, MYADML2, OSBPL10, AP1S3, SYNDIG1, OCM, GK, BTBD8, ZFYVE28, DAGLA, GCNT2, SHANK1, ADAMTS18, DNM1, ZMAT3, CYP4B1, KLC2, TPBG, NUAK1, FGF5, ADAMTSL2, CYRIA, PRSS12, GDF3, PHYHIP, BHLHE22, LSM11, UCN, SAMD12, AP2A1, TMEM178B, SEPTIN6, MANSC4, HS3ST2, ABCB9, MET, ALDH1B1, ARHGAP20, GIPC1, RAB33A, LRRC73, NYAP2, CA12, R3HDM1, SNCB, WASF1, CHST1, CELF2, FYRD1, SLC45A4, YPEL3, CDK19, FAM124A, RAP1GDS1, ASB5, EPO, CYP46A1, NAA11, RSPO3, SMAD3, SIPA1L1, TRIM3, PKNOX2, KCNK12, EPGN, ASPG, PTER, SYNGAP1, GPR61, LAMC2, KCTD1, S100A3, DMKN, TCF23, HDAC4, NPC1L1, NRSN1, NELL2, OTUD7A, GAS2L1, KCNF1, G6PC1, CLDN22, DAPK2, MAPK11, PRG4, AGAP2, NKX3-1, C8G, EPDR1, AMH, ADARB1, ADAM22, ATP1B1, GABRG2, RAMP1, CCDC63, TMPRSS7, PLVAP, IL12A, CELSR2, RILPL1, SLC30A3, KCNJ3, PPM1L, SVOP, AVEN, TRDN, OPRD1, GKN1, PLEC, MICAL2, ADORA1, TRAF5, APOH, OR2M3, SH3GL2, APOC4, BRINP2, ASB11, VOPP1, PFKL, PACSIN1, GRM2, PRSS57, TMEM178A, LMOD3, TTLL11, SLC38A4, PURB, NCDN, LNPK, BSN, ANO3, SIDT1, CPPED1, KCNK1, DLGAP1, IL17RE, NAV3, EPG5, LDLRAD4, OPCML, MSMP, MED24, CITED4, NPPC, CIART, METTL15, ZNF296, TBR1, ARSB, EXPH5, CYP24A1, MAT2B, SLC2A8, HENMT1, OR2V1, DLG2, ZBTB7A, ZFYVE9, SLC35F3, HCST, CXCR6, PRKCE, PAX4, MS4A15, CCN4, ASAP1, LPCAT4, GFRA2, BOK, SLCO4C1, ACTR1B, PI4KA, ATG9A, SYT5, NME5, RGSL1, CYP2U1, SHC3, STARD8, BRK1, CNTN3, ANXA11, BNIP5, SH2B3, PPP1R3D, JDP2, SNN, KCNS1, SLA, SLC8A2, ASB18, HECW1, ARL14, ATG4C, TAAR2, SPIRE1, JSRP1, FBXL2, LPGAT1, VAX2, CPNE5, DGKZ, CDKL5, SERPINB11, ATAD2, PLA2G4E, DCST1, GPR22, ST8SIA5, TCF19, CAMK1D, STXBP5, NKIRAS1, CPLX3, TRIM9, RAB40B, ZMAT2, ICAM4, CLCNKA, SLC2A7, TSHZ3, ZNF367, CLEC18B, ACBD6, USP2, MYH1, MACIR, SAMD3, NIM1K, CYFIP2, HR, GLYCTK, NTN5, COCH, LARS2, PACSIN3, LAIR1, ACTR3B, RGS6, KCNMB4, EFCAB6, NSMF, GALNT18, MYLK3, HSBP1L1, SSTR1, FHIP1B, SYT16, RAB6B, C3orf80, GK2, PCP4, PARVG, NPNT, NRN1L, ATG13, NAPA, PKIG, SNCA, KCNV1, BCL11A, ITPKA, KCNA1, SULT4A1, CAMKK1, ORAI3, GCA, COL6A1, CXXC5, KDM7A, AVPI1, SLC36A1, DKKL1, DTNB, PTGFRN, MLIP, TNNC1, CACNA2D1, DMTN, ASB2, TMEM245, UNC80, ARHGAP15, FEZF2, TLE6, CA11, MAP6D1, PDE2A, PTPN4, WNT4, ACTN4, MAPK12, ABHD6, DCLK1, ST3GAL5, RNF207, DNAJB5, PAPOLB, WNT10B, PPARG, DTWD2, KRT12, HHATL, LMO7, SYNJ2, GAS7, R3HDM4, DCAF6, MAPK10, ANKRD34A, ARHGEF17, DTL, PGM2L1, SRCIN1, GRIA2, CCNO, HOMER1, CHGB, FAM163B, CCSAP, PGR, DDN, CPB1, KCTD13, SLC6A17, RIOX1, KCNJ2, ARPP21, ENSA, GABRB2, PRDM8, RTN4RL1, NCEH1, TMEM116, PPP6R1, ZNFX1, RORB, SLC17A5, MYBPH, IGSF21, ZNF511, GUCA2A, CNKSR2, MCIDAS, PAK5, DLGAP2, FKRP, COPS7A, MEF2C, DIRAS2, PTPRJ, FANCD2, ARF5, GRIN1, B3GNT6, DNAJC28, GDA, HERC3, PDE1A, UCK2, TPPP, CCNG1, MAL2, JPH3, FRMPD4, KLHL34, HDHD3, PLXDC1, GRIN2A, RASGEF1B, FBXO27, CHM, SATB1, BMAL1, OSTN, SEPTIN7, CLSTN1, KLHDC3, CORO1A, CCHCR1, ACKR2, PRADC1, CABP5, ITPR1, STUM, C2orf69, SMIM13, PRKAR1B, EEF1AKMT1, PSD, MTR, HJV, SLITRK4, SHANK2, MAP3K5, PATL2, TSPAN5, STRBP, GLRB, PGK2, TSKS, BLOC1S3, PPEF1, ATF6, RGS14, AFG3L2, CTTNBP2, NKX3-2, SMYD2, ZFAND5, TUBA4A, LGI1, OVOL2, CES5A, EXTL1, CA10, USP46, E2F1, EPHA4, PCNX2, COL5A1, FNDC10, PRSS16, PSAPL1, PPP1R12A, PDE6C, MYL4, PTPRK, ROCK2, LAMP5, HTR1A, CDK17, ZFPL1, NRXN1, WNT10A, TMEM151A, VPS33A, RAB3IP, PLD3, SERINC1, BRINP3, ANKRD49, PER3, SLC24A2, NPAS2, ASCL3, HSPH1, MYH13, STRIP2, LIPC, ALLC, CRHR1, RAB11FIP2, LY6D, MCTP2, SHPK, DCLK3, PDP1, ACTRT2, SYNPO, CALHM2, NDFIP2, STX1B, HSD17B13, FSTL4, MSLN, EMC4, KIFC2, CAMK2G, TMEM160, TRAK2, PSTPIP1, TYRO3, MEGF9, LYSMD2, CHDH, MAN1A2, ARHGEF3, RNF223, KAZALD1, STARD10, ZDHHC22, ARAP2, GNG13, SUN1, SRPK2, HK1, TMEM74, NPY1R, SLC25A22, SERPINB8, GRM3, PLAUR, LLGL2, PEX5L, PDE4A, MAPK1, SLC2A6, LMCD1, STXBP1, PRICKLE1, CACNG3, PDLIM1, RPRML, UNC5A, ANKRD34C, SEL1L3, RASGEF1A, C1QL3, FLRT2, PPP3R1, KCNT1, TBC1D2, GARNL3, ATP2A2, MAP3K6, DEPTOR, TP63, KCNAB3, FXYD7, ADAP1, SPNS3, SEMA4F, ZNF605, AKAP5, SV2B, KLHL3, CAP2, MCMDC2, RGL1, RAP1GAP2, GPR25, HSPB3, STRN4, GLCCI1, PLCD3, LIAT1, ANKRD35, PRRT3, TRANK1, ATP2B4, SYNM, BAALC, RAG2, PGLYRP2, MRM1, KLHL41, OCA2, PRKCB, TMEM132B, DNAJB7, DOC2A, CCL17, PAMR1, ISM1, CETN1, DGKE, PODN, TRIM42, SPMIP3, LIN7B, HPDL, FABP3, OTUB2, CCNY, MPP3, INHBE, TERB1, TTC9B, SYTL1, SPRN, SPATA2L, ACOT1, LRRC4, ACTN1, C2orf81, KCNT2, CST6, CCDC92B, TSPYL5, CWH43, PGAP3, ZNF365, MOB1B, ARR3, RASL11B, GLT8D2, ENO2, GOLT1A, CIMIP4, PRSS22, ASB14, PCSK9, MINK1, PIGZ, SEBOX, GJD3, CRACR2A, GRAMD1B, MATN3, SYT7, FBXW7, PGAM2, R3HDM2, TNFRSF25, OSBPL1A, CAV3, ADAMTS13, DCLRE1A, SLC7A4, SLC1A2, CAMK2B, XCR1, CCK, GRIK5, GASK1B, FHL2, CCDC68, ZBTB34, CAPS2, PRKCZ, PROSER2, EPHB3, FMR1, NHSL3, C11orf87, C11orf24, NRG4, GPR12, HCCS, HECW2, OTUD1, PSD3, ENDOU, TRPV6, PRICKLE3, PPP2R2C, NCALD, FBXO34, SCHIP1, GDPD4, GPR158, NDRG3, WNT9A, DUSP6, MAGI2, NFIX, KCNA6, GPHB5, BBLN, RAI14, NOL4, CDH18, PCDHGC5, TPRG1, SLC30A2, FAM131B, ALDOA, GPCPD1, GPATCH3, GRB7, DACT2, ICAM5, SNX7, AOPEP, LY6E, ACVR1C, EFHD2, TBATA, LRRTM4, MKKS, NR4A3, SLC17A7, WDR45, PIP4K2A, RTN4RL2, LANCL2, CDKL4, CRYL1, FAM78A, PAK1, TMEM232, KIAA1549L, PCSK2, SH3BGRL3, TEDDM1, CAMK4, ANXA7, DBP, B3GALT2, KRT222, SOWAHB, GLS2, EEF1A2, ENTREP2, CACNA1A, GRM4, ARHGAP25, PLCB1, C1orf210, RASSF3, TMEM200C, TMEM151B, TM4SF20, VPS37B, WDR17, SLITRK2, ROPN1, HES3, NANOS3, BET1L, SCG5, MAGEB16, VTI1A, MTHFD1L, ADCY2, MYO5C, CNIH3, ANGPTL3, SPCS3, PLK5, SYT13, RNF144B, LZTS1, ERC2, KIFBP, PNLIPRP1, SUSD5, TMLHE, ZBTB18, ABCD2, MAP2K1, NUMB, MAEL, FAM8A1, EMX1, CYP26C1, TRHDE, PLA2G5, C8orf34, ZDHHC23, SLC39A10, C16orf90, RPL3L, RNF157, SH3BP1, TACR2, IL5RA, AFAP1L1, ABHD16A, ELL2, TNIP1, SEMA6B, GUCY1A2, ADCY9, NWD2, DRP2, OPN1SW, SLC17A3, MEI1, ATP6V1D, ATP2C2, BTBD6, INF2, CDH12, SLC25A37, ARHGEF9, CTSK, TRMT61A, COXFA4L2, NRN1, RPS6KA3, PFKP, RBFOX1, ADAM11, MPV17L, ADGRL1, OR51D1, OCEL1, TMEM218, NHP2, RIPPLY2, PTGER1, ATP6V0C, MYH3, PGBD5, COBL, THEM6, REEP2, ZSCAN25, NUDT18, FAM135B, BAIAP2L1, CHRNA1, GABRB3, PCDH7, NECAB3, PPP3CC, PORCN, MCTP1, GPM6B, SPOCK1, OLFM2, GNAI1, RNF112, TRNP1, MSMB, TUBA8, NLRP6, BHLHA9, UXS1, KBTBD8, TTL, GNL1, TARS3, RPRM, INPP4A, ALDH3A1, THRB, ACSL5, PCDHGA1, RNF208, OSBP2, MTARC2, SSTR2, NLGN1, SEC16B, GLP2R, ALOX12B, DLG1, GSG1L, FN3K, FOXN1, LRRC55, GABRA1, FBXL16, CBX6, SEC14L2, SORBS2, WDR90, CCDC32, SLC22A12, FBXO41, PTGES3L, VMP1, ETV5, KCNIP3, AKAP19, TCAP, SYTL2, ACYP1, MYBPC3, LRRC14B, PDE4C, CYP11A1, PTGS2, SDK2, CX3CL1, MBL2, L3MBTL1, HLF, RAPGEFL1, RND1, PCDH1, USP43, HTR2A, EPHX4, PPP2R5A, SLC35G1, ROBO3, FABP12, MAPK13, CATSPERZ, BAIAP2, PIK3R1, PRKCG, CORO2A, NTM, CNTNAP5, PLCL2, ZAR1L, DUSP7, FBXO32, ADRB1, MAST3, IQSEC2, SGCZ, KCNAB2, DGKI, PRPS2, PEDS1, FGFR1OP2, ATP1A1, CAMTA2, EXTL3, FOXG1, PMEPA1, FBXO31, LSMEM1, CAMK2N1, DOCK3, SRR, ACOT4, KCNQ3, TECPR2, ADAMTS3, OTOP2, PIK3R6, ADRA1D, DUSP5, CDH9, KCNJ11, HS6ST3, SLC7A8, NRCAM, STXBP5L, ILRUN, SSX2IP, TNMD, ATP2B1, LZTS3, ZNF93, MEDAG, PLCXD2, FGF14, RNF32, TBC1D25, IER5, PSMB11, GFOD1, LRRTM3, CNGA2, PRDX5, TWF2, LMBRD2, THRSP, PRTN3, ARPP19, GPAT2, PHF24, ACKR1, ELK4, RRP12, ATP6V1C2, HTR5A, SDR9C7, PCDHA4, PPP3CB, IL1R2, PFKM, CCDC3, CCN2
